Paper: PMC4277317
Source: Rummagene, which extracts columns of genes from supplementary tables. Genes are given as human symbols even where the study used another organism, and not in the table's order.

Column: pone.0115663.s001.docx-0-2
Caption: treatment. Overview of the Top-10 most differentially up- or down-regulated genes is available in **S1 Table**  Overview of top-10 up- and down-regulated genes after PB ( p <0.05, ANOVA). Genes represented in capital are human homolog.(DOCX)  Click here for additional data file
Genes (44): ADRA2A, CA3, CDC42EP5, CEND1, COLGALT2, CPLX2, CRAMP1, CYP26A1, DDIT4, DUSP8, EGR1, EHF, ETNPPL, FAM107A, FAM222A, G2E3, GADD45A, GADD45G, GDF15, HOMER1, IMP4, KIF27, KRTDAP, LIMCH1, LPIN1, LRCH2, MS4A1, NIPAL1, NLRP12, OR51M1, PLCB4, PPP1R3C, PPP1R3G, PPP1R42, PRSS56, RANBP3L, ROR1, SERPINA6, SLC14A1, SLC34A2, SLC6A15, STMN2, TGFBR2, TNNC1
